Paper: PMC10104878 (part 66 of 99)
Source: Rummagene, which extracts columns of genes from supplementary tables. Genes are given as human symbols even where the study used another organism, and not in the table's order.

Column: 41419_2023_5788_MOESM3_ESM.txt--Unnamed_396
Caption: on five independent GBM expression datasets for all the human TFs [33] (Supplementary Table **S2**)  Supplementary Table S2
Genes (297): PARD6A MYC PLXNB2 GJB3 KRT9 PAAF1 NETO2 DDX41 HIC2 PGC RYBP HIPK2 USP42 AMBP ALPP GRHL1 CKM SLC22A13 PDGFRA KLK2 CPNE6 ATP13A3 KRTCAP3 ITGB3 DUSP26 BTRC ATP4A PSG7 ABCF2 BPIFA1 SNCG RNF19B TTC17 CLN6 CPNE7 IRF4 CD86 PLCB3 MSN BAAT PACS1 APBA3 COL13A1 CYLC1 ACTR3 CARMIL1 HOXA11 TNFRSF13C PDCD6 GZMM C8orf74 MASP1 PLLP DUOXA1 LRCH4 IL25 CCDC70 PLCXD1 DSC1 PAEP RAD54B USP10 TPSAB1 MND1 SPMIP5 IQGAP1 SERPINH1 HELZ2 CCAR2 ACTN4 FAM114A1 RPL22L1 GOSR2 SCN2B EPHB1 DNASE1L1 RHBG NR3C2 PRG2 LY6G6C DDX18 NRXN2 TAF9 ITGA3 GPN3 TMBIM4 RAD21 EXOC6 TUG1 CNN2 BMP10 ATF2 TMPRSS15 CDH15 TSHR CASP4 GK2 C5AR1 NOTCH3 MYH15 DPP6 PYY AVPR1A PAX8 PSMD6 TSPAN15 SGCD BNIPL RGR NELFB CCDC14 KCNK7 INSL6 HMX1 ADIPOQ HLA-DPB1 MOCS1 F12 HMGA1 RBM38 SLC30A10 TPSG1 HTR5A ABLIM2 CELF5 CEP89 MAGEE1 MSL1 SST DNAJB12 ADRA1A SETD2 IFNA6 CAMK1D UNC119 GDF15 TCTN2 GABRA5 SLC9A6 H3C7 URI1 BPHL THSD4 ZNF138 CLCN4 PURG TINAG TSPAN18 LILRB2 H1-8 CEACAM19 KCNK5 ZNF300 MYOM3 ANTXR1 TAX1BP1 USP33 NUDT16 CYLD CD80 ATP6V1C2 MICAL2 GUCA2A TTLL10 ST3GAL3 THRSP PADI4 DENND2A CCNP LRP4 B3GNT3 FGF18 SSX5 PARP9 CTDP1 ADGRF1 SUFU GRIN1 SPACA1 TRMT13 ETV1 HRH2 THEMIS2 METTL16 HTR3A DLC1 ENG STX4 NADK TLE2 CCL7 LRRC27 HES6 P2RY2 CKAP2 OR8B8 GTSF1L TNS1 C10orf67 TMEM51 MTMR8 SIRT5 INTS11 FCRL4 WNT11 TMEM196 ALMS1 TUBGCP3 RBPJL SPTBN1 LDLR DLX2 SFN MYL7 TSG101 SLC40A1 TAS2R13 TRIM48 SLC5A1 TBC1D8B CRYBG2 PTGER2 DCUN1D4 FSTL4 TRPV3 FGB PRPH2 MED26 GRM4 ATXN7 TRHR IRS4 NCK1 NCLN NTRK2 SERPINB13 OR10H2 RAB40AL SIGLEC6 RARG SMG1 CELA3A B4GALT5 NKX3-1 EIF4A3 SGSM3 HOOK1 IBTK PRKCH FOXN4 SEL1L2 HOXA3 SRSF9 SLC66A2 EFCAB14 IQSEC2 DRC8 UBE2A FBXW7 MAN2B1 CFAP57 IKBKB ATP6V0E1 TEX13A NOX1 PROM2 DDX59 FUT7 CIMAP2 ORMDL3 NIPAL2 MPHOSPH8 LY96 RFX7 ATF6B ATP1B2 MAP2K1 IL17RC EIF3I ZMIZ1 RHOD NUP88 INHA DCLK3 SLC8A2 RAD9A SDK2 SLFNL1 HMGN3 AKAP6 POU3F4 CDC25C MACROH2A2 LSM14B FSHR SLC27A2 GNAI3

Column: 41419_2023_5788_MOESM3_ESM.txt--Unnamed_397
Caption: on five independent GBM expression datasets for all the human TFs [33] (Supplementary Table **S2**)  Supplementary Table S2
Genes (290): ZSCAN16 EPPIN SLC35E3 KCNK3 H2AZ2 SEC14L4 DCDC2B SOX1 AMMECR1L PIK3C2A LAMA5 ACP3 CACNB2 PRLR PSMD14 CRP GOSR1 PURG OR1F1 MAK16 SUMO1 THSD7A TRIML2 EHBP1L1 KRT72 GNG10 TMA16 ABHD2 GMFG SETD1B USP49 TMPRSS2 NCKAP1 CDC42EP1 ADAM19 ELAVL1 MPL ALDH6A1 BCL3 YIPF2 NLRP3 HLA-DRB1 FGF5 ITGAD DAB1 LEF1 TAF7L CLPS TBCE MRPL41 HADHA H1-1 H3C8 ABCE1 B3GALNT1 C1orf210 GDAP1L1 CRCP B3GALT2 PSG1 ZNF532 KREMEN2 MTAP EIPR1 PGGHG MZF1 MOB1A DCST2 NCR2 RFLNA FGF16 SPAG9 TMPRSS6 P2RY4 COL8A2 HSF4 DPYD CDH18 SPINK4 SMAD9 STK40 KIAA1217 MSL1 RAB28 LY86 TKTL1 C2CD3 ARHGAP33 VPS13B FOXD3 PSG4 EXTL1 CD37 FSTL4 RDH16 PAPOLG TRIM66 SLC6A8 CCAR2 NKX3-1 TMEM184A PCED1A LDAF1 PANK2 OR8G1 CYP4F2 AMELY SYDE1 ADIPOQ SLC25A30 PSMD4 POU3F1 TYROBP ATP5F1A KLHL11 DEPP1 WNK1 KRT79 SH3BP2 MACROH2A2 ASCC2 ABCA1 TTC3 ARIH1 SHLD2 SLC39A6 ACE CATSPERG FUT3 AFG2B TM6SF2 PHYHIPL LDLRAD4 TP53I11 C8orf76 TRIM54 CLCN7 HOXA6 PKHD1 RPAIN ENAM PAQR5 CTSG CBX1 TNFAIP3 NPHS2 GABRB2 P4HA2 MTMR7 GABRA6 CCKAR ECEL1 TARS1 YWHAZ FXR2 CPAMD8 MFAP3 ANKRD35 ACAP1 CD248 CCNT2 JPH3 MTNR1B PLA2G3 CALML3 FUOM ADARB1 OR10J1 FUT6 ASIC4 PCSK2 C8A TEFM PRF1 SEMG1 DHRS7C MICU2 FCGR2C MTSS2 CD164 ZNF248 GABRB3 RHO SCN3A AGXT2 SP140 IVD RDH5 IL17RB TPP1 TCAP CIB2 GLP1R NFATC2IP GARIN4 WASL TNNT1 POU1F1 PQBP1 BUB3 GIT2 PRKCSH SHBG MYO1C P2RX6 CLPX ZNF93 SELP ZNF764 PCDHB9 GHRHR HSD17B2 INTS15 RIPK1 RHEX NT5E AKR1E2 IRAK3 IPO13 RAB3IL1 KSR1 FHIP2A APOA1 KBTBD7 RHAG RBM28 GAS2L2 ZNF140 KCNK16 HPCAL4 SYCP1 GJA8 KDM3B CTDSP1 HSPB1 ADAM9 DSTYK MLEC SOAT1 SYPL2 CFAP263 PCBD2 PDE12 DUSP9 BCL2 SPATA16 SAXO1 AGBL4 BORCS6 PHF23 PRRG3 SSTR2 KCNQ4 KRTAP4-6 HTR3B USP11 SLC25A27 WDR24 PIGF IQSEC2 APOBEC3B RAD1 GUCA1B RPGRIP1 LRRC3 SSH1 IL37 GFER CDK20 ASIC2 AKR1C4 HMGXB3 PTGIS GUCA2B CHIT1 AIF1L CDV3 ATP5MF DIRAS3 SLC1A7 RPGRIP1L STX11 PPP3CC ZNF692 ALDOB IL24 BCL10 COA7 RAB34 CPM

Column: 41419_2023_5788_MOESM3_ESM.txt--Unnamed_398
Caption: on five independent GBM expression datasets for all the human TFs [33] (Supplementary Table **S2**)  Supplementary Table S2
Genes (286): FSHB CTNNA3 PHETA1 RPS6KC1 LRPAP1 ADD2 ELAC1 SLC22A23 SMG8 SOWAHC HMGCS1 DCST1 ZNF280B LAMC1 TMPRSS2 FUBP3 TMCO4 IL17C PUM3 HSDL1 ORAI2 USHBP1 PSG3 DNAJB8 HLA-DOB SECISBP2 EPG5 MED27 MFSD1 SOD2 RCVRN DLGAP1 TRIM8 LPO MEGF11 CAV3 UNKL CD200 VPS26A LHB ZNF483 ADGRF3 CACNG3 FAM3C ZNF195 SLC28A3 CASKIN2 SAP30 KRT3 HTR5A BAIAP3 NRG2 ACD CYP2E1 SLC12A4 ADCY9 PGC CDC34 CRYBB2 UBE2E3 SPAG11B CSPG4 GARIN4 CLPB GJB3 GUCA1A ABO ZSCAN10 ZNF521 RMND5B TAAR5 CLN3 BZW1 DESI2 RTP3 HCAR1 NRL CDC25A SERP2 SLC25A16 GTSF1L PCDHB7 USP21 SAC3D1 CNOT2 GALNT5 RAPGEF2 C4orf17 DEFB118 CLASP2 CD22 ZRANB2 FOLR3 LRRC20 NMUR1 RIOK3 ZNF397 TNNT2 MUC5B WARS1 TSPEAR CCDC61 CASP6 EMP1 HCRT SLC29A3 PGLYRP4 PTCH1 LTK SUN1 PABPC4 NTSR2 SERPINB1 DALRD3 NCR1 TIMM17A GKN1 FGF18 CD80 RHO GGA2 PRSS16 KYNU FAM120A HCN4 OR1A2 SPATA46 TM6SF2 MADD PTPN12 NUF2 BAIAP2L1 DPH7 USH1G ATP10A DUOX2 MYOZ3 RPN2 TNFRSF25 GID4 NR1I2 SNED1 HSF1 VAMP1 SH3GLB2 ZNF460 PRKACB COL14A1 CMA1 FASN VIL1 RASSF7 MMP7 NCR3 IPO13 ADGRF5 RAG2 UBE3A MC1R HCK NXPE3 GLE1 METTL26 BAG3 ICAM4 CRYBB1 SEMA7A BLTP1 LYRM7 ZFAND6 KCNK4 ZNF607 IVL UTP15 SLC5A5 GPX7 KLHDC7A MS4A2 ZNF821 SCN8A GLRA3 NEXMIF WDR48 HSPG2 THOC6 TP53I11 SLC23A2 ANGPTL3 PDX1 ATP7A ANO2 SLC22A2 KCTD17 CSF1 RFC1 LHX5 DRC5 TMX4 PDIA4 CFAP298 VWA5B2 ACTL7A RAB32 FOXO4 ATF3 STAU1 AGER C6orf163 CD37 GNRH2 ZDHHC11 CD48 CYP26B1 HTR4 USP33 TRIM67 C4orf46 PXMP2 TBPL1 GABRD GJC2 TTC3 TLR3 CAPN11 DNAAF2 ARAF SNRPA MTG2 COL13A1 RCN3 LRPPRC SCN4A MYH13 IL36RN GALR3 PKP4 HDGFL1 TRAPPC12 HHATL CLTCL1 NUTM1 PIK3R2 H1-1 GMPPA KLK11 RANBP10 NOD1 CHRNA5 CHML FEM1A RAD52 CARD10 EPO ITGA9 DDX6 KHSRP ALKBH6 DDX31 TAF6 ADAMTSL5 ST6GAL1 POU4F3 SCARB1 KLK7 ANKLE2 GPR137 NR2F6 ARFGEF3 BCAS3 TLCD3B CUL7 LRRC43 OSMR NPAT LTB4R H4C4 CDH23 TMTC2 COMT VMO1 SCAMP5 CDC27 MUC2 CASP8 DBR1 SOCS1

Column: 41419_2023_5788_MOESM3_ESM.txt--Unnamed_399
Caption: on five independent GBM expression datasets for all the human TFs [33] (Supplementary Table **S2**)  Supplementary Table S2
Genes (297): RPAIN UNC13D WRN LTK PHF8 PDE11A CD7 UGGT1 DOCK6 TBC1D22B SSTR3 MUC5B LRTM1 HYAL1 EFNA3 CDK17 STXBP5L FGF21 NOVA1 AMN KCTD2 SH2D3A UTP14A NPAS1 SMARCE1 CD53 DUOXA1 SETBP1 NECTIN1 CIB3 HES2 CSMD1 MDFIC NOS1AP EXOC3L2 CARMIL2 C1QBP CGGBP1 RS1 SPATA2 RELL2 KATNA1 RFT1 SH3GLB1 TRIM10 NCOA1 SLC29A3 BID GMFG CNGB3 H6PD SOX6 SOX1 PSTPIP2 TMEM184A ELK3 EREG MS4A12 TPST1 REG1A RALGPS1 TADA2A FBXW11 KRT15 MYCN IVL OXER1 GLCCI1 LTB4R MICAL2 SRC PTH2R ZNF469 GSE1 UBE2D2 C10orf90 LTBP1 SPIB USP48 SLC12A4 RIOK1 CACNA1A MTNR1B DBH STING1 PLA2G4F ITFG2 IL27RA CFAP74 CD164 RAB11FIP3 RSRC1 PNMT SLC22A6 GREB1L NEU3 ZNF821 CTSB OR1A1 EZR PRG3 WDR5B OR2J3 SYTL4 SPATA31H1 TDG SP100 STX11 BLTP1 HPN TSC22D3 EXOSC4 TNFRSF11B GTPBP1 NEURL1 FGF18 IRGC TMPRSS2 F7 SRL MAPK3 PCMTD2 PGK2 NXPH3 MND1 FBXL15 TPO PLAAT2 DCAF10 SOX2 ZNF445 GHRHR LLGL1 VAMP2 CDK12 ADGRA2 MAPK7 ALDH5A1 PON1 SLC7A4 MRFAP1L1 IL23R ATP2A2 MED20 CBLL2 MUC3B LRRC41 ANKRD9 MRPS12 CD40LG ATP2B3 NDRG3 MET MC2R CDK5R1 NOS1 SHQ1 RBMXL2 COX6B2 TMED3 IFT70A SH2D1A EDN1 JPH3 CPN2 JAK3 HABP4 MBNL2 WDR70 LY6D TEAD2 FSCB HBZ DPPA5 SCNN1A IFNW1 ICA1 ALOX12 SPART MYL11 HCLS1 DEFA4 SPATA20 SMPDL3B BSPRY NRP2 CYP21A2 OR11A1 SEC31A H1-4 CCT2 RELA LAMC3 TAF9B HTR1A NPAT DIP2A RUNX1T1 CDH8 CEP95 ZNF415 ORC3 MAP7D2 SPACDR HIC2 CD58 F10 TFPI2 BMP2 GLP1R CSF3R TIAL1 DAGLA PFN1 TBCB VAC14 KEL GINS4 TRIM24 ADAM22 TINAG ACTR3 KRTAP1-5 MPPED1 LSM10 CELF3 HTR1B PRSS2 SLC35A5 PRIMPOL CNTN3 MYCBP2 DNAJB14 NAMPT TNS4 TCERG1L FXYD6 HCAR1 UBE2E1 SFRP5 TRA2B HRH3 CSE1L HMGCS2 LGALS1 DKK4 EPHB2 BRMS1 CYP3A43 ATOSB DPYSL4 PLEKHG5 ADAMTS13 DGKQ NAPA BUD13 VARS1 OR10H2 GIP GABBR1 ATP13A1 EIF5A2 LRFN2 SMS OGFOD2 SMYD1 TAF5L NTN4 LAT2 PBX1 SUPT20H CHRD SLC45A2 MILR1 FNDC8 ACD FZR1 PCDH7 ZNF205 TMEM94 GPR132 ANO9 ZCCHC9 HAUS8 TMEM109 SPATA25 NUTM1 ACSL1 L3MBTL1 PGAP6 ADGRB3 WNT6 MMP26 WFDC9 IFNA17 NALF1 TAF10

Column: 41419_2023_5788_MOESM3_ESM.txt--Unnamed_400
Caption: on five independent GBM expression datasets for all the human TFs [33] (Supplementary Table **S2**)  Supplementary Table S2
Genes (289): PITX1 TRAF4 ZNF23 CIB1 SYN1 CACTIN HTR2A FAM170B TMEM208 WNT11 G6PC1 BCL2L11 AGER UPF3A RIOK2 OSBPL8 TBCD H2AC15 FAIM ANKS1B NMRK2 SYT15 BNIPL CAMKK1 SLC7A4 EP400 CYP2E1 AMER3 NRIP2 CAVIN1 KCMF1 SMYD1 F13B APOA1 CSRP3 C20orf141 RNASEH1 RENBP VPS45 ADRA2B GGA2 MUC2 ENTREP1 PRPH2 DHDH MIP LRP4 PEX11G TMEM94 ACSBG2 DEK TSLIG2 OPN1SW PCGF6 SH3GL1 ZFAND1 DKK4 KRT79 STK32C OBI1 ARL2BP NCKAP1L PCLAF AGFG2 COPS8 HGFAC NEUROD4 COPB1 CETN1 PSG9 SYCN SNRNP70 MAT1A EMP3 RAI14 TMEM151B FGF23 P4HB C2orf69 TRIP10 FEM1B SPOCD1 HYAL4 GSG1 SPAM1 GYPA ZNF793 KRT75 FRS2 GPR31 EFHD2 STK10 TNFSF9 ENTPD1 ICAM1 POLM NPPB MLLT1 TNNI1 CHKA VIPR1 ALMS1 FSTL3 ADAMTSL5 SAXO4 UBXN1 DRC8 KCNA2 IL1R2 PLXNB2 NADK KIF5B AMHR2 TUBA4A RAB11A ROR1 VARS1 PTPN1 DLG4 LDB2 OR2W1 CDC14B SLC2A4 ZNF783 ADIG MLX PSG2 NFIX SGCA YEATS2 BTG3 CASKIN1 KAT6B PCNT PHB1 NSUN6 PARVB CHIA TANC2 ROPN1 CACNA1B EID1 LY6K JAK3 PRKD2 AS3MT FERMT1 GALNT2 CYP2C9 TFAP4 SOX15 TPD52L2 GDAP1L1 MAP7D2 MCHR2 ADCY1 RALGPS1 RNF151 MAP4K3 BCL2L1 PEBP1 INSL6 ZNF654 CTIF ZNF280C SLC7A7 BTBD8 GPR78 COL11A2 SPATA3 FOXN4 CDK5R1 ERMN CDHR5 SLC12A3 KLK4 IGFBP4 UBA7 CCL17 OCRL NF2 CLIC2 REG1B HOMER2 CLSTN2 SAXO6 KRT17 RBL2 QSOX1 EFTUD2 SSPN PXDN TEAD3 EDEM2 CROCC TEAD4 THOC5 SPSB2 SLC1A7 CDSN MBD1 B4GALNT3 KANK3 H1-7 MEPE P3H3 ZNF644 ARL6IP1 XIRP1 ZNF821 DOK1 NID1 PLEKHA1 ABCD1 TMEM184A SLC25A22 LDAF1 RBMXL2 SUPT3H SNX18 RRP12 TJP1 TMEM259 ASAH2B NLE1 P2RX6 MFSD6 TNF CD24 EFEMP1 RXFP3 TDP1 ADGRG1 PIM3 TBX1 RUNX2 CD53 ZBTB18 PCYOX1L SF3A3 DNAH1 SLC16A3 RHAG HTR6 OR2K2 CCL13 PPIL2 NOX1 ARHGEF7 TRABD TCEAL2 PPA1 RARG PSG1 ZNF496 TRIM23 AWAT1 TRPM1 ZFR2 SACK1A RECQL5 MTUS2 ZNF529 RHPN2 ADORA2A TM9SF3 MUC5AC OR7E24 DTX3 CD72 WDR87 AKAP17A CLINT1 KRTAP17-1 ZNF528 ZC3H4 C6orf62 KHDRBS2 CDK15 CNOT2 PCDHGB5 ACSL6 LY9 POLL RAB11FIP1 SLC18A3 IER3IP1 SRP19 SCN2B

Column: 41419_2023_5788_MOESM3_ESM.txt--Unnamed_401
Caption: on five independent GBM expression datasets for all the human TFs [33] (Supplementary Table **S2**)  Supplementary Table S2
Genes (284): BCAP29 AMPD3 FN1 RFPL3 SRPRA CD79A CELA3B INO80D CAPNS2 CXorf58 HTR3B AKR7A2 LRRC4 GPR18 RCN3 NUP188 SMARCD3 CELSR1 ZNF236 ARL3 ARAF TNNI1 CYP4A11 GNB3 MAN2C1 RNF40 NOX3 MAP4K1 DNAJB12 COL18A1 INO80 CNBD2 LDB3 TPSG1 PTBP3 RUFY2 S1PR4 NEGR1 CCDC172 RREB1 ARHGEF16 C16orf78 SBF1 SLC24A1 HNRNPD ASPA ANKLE2 VPS8 SCML4 RCHY1 KLHL2 STARD8 DCAF16 MUC3B SUN3 TIMM13 TNFRSF10D PWWP2B ENTPD3 ICA1 LRFN4 EPHA3 MED26 IL27RA VIPR1 EPHB3 SNAP23 HABP4 SOCS3 MRPL46 NKTR ZNF528 IGFALS CDK14 PLIN4 MEAK7 ABTB1 SH2D3A ARHGEF6 PEG10 SLC12A9 ZNF614 VEGFB GABRA3 TM2D1 ATAD3C PSG3 LUC7L SEPHS1 STIP1 SLC39A6 DSCAML1 NR4A1 NGF DLGAP5 BMPER FAM222B TRIM37 SLC15A1 MARF1 MGAT1 OSBP2 TAOK2 ZNF292 RGS14 WDR75 PKP3 RTEL1 PHLPP1 HAO2 MEF2B USP12 LCP1 GLP1R OR1D2 SAPCD2 LDHB SLC2A9 ELL SPINK4 MELTF OR7A5 IL18BP LMO4 ANO9 SENP5 PRKCZ FBXO10 ZCCHC24 FGF5 APOBEC3G WT1 ERN1 ADO PZP GPR65 MYL3 SPOCD1 ADGRE2 CDK10 CNTNAP5 IL1RN PDCD2L DOLPP1 BIRC2 MYLK2 HHLA1 AGER COX7C H2BC3 CBFB RING1 CCNT2 MTRFR COL17A1 LITAF ZNHIT2 MYL10 CYP26A1 TRIM50 ZNF200 WSB2 PGAP6 RHO ZFYVE26 TPP1 SYP DNAJB1 NENF GABRG2 HOXA11 PIN4 HECW1 ECHDC3 MGAT5B GYPA ODAD1 KCNA1 INSM2 CASS4 GRM5 CLDN19 SIL1 RBM12B CDC20B NSMCE4A ADAMTSL5 NCAPH2 DNASE1 SEMA3G ARPC1B RNF43 PSMD11 NLGN2 HMGXB4 SSX1 VWA7 KIF26B WHRN B4GALNT3 RBM47 BMP8A IL17F HMGN1 ITGA2B ELF2 GK2 USP22 KLHDC8A PAK6 COX11 CYP3A7 BPIFA1 REG1B TGM6 OBSCN SMPDL3B PLPP5 COPS9 PBX2 GRK2 VCPKMT EML3 MYH8 PPP1CC KNTC1 GADD45A RAB33A MAPK8IP2 TRIP4 GTSF1L HSD3B2 PIANP TPI1 BCL2L10 PEX11B SUPT20H CDHR5 HNF1B IGFBP7 SMAD3 CD58 RAB3B SLC17A9 TTC9B ZFP36L2 ZNF566 FLT1 MRPL57 SS18 CHORDC1 MORF4L2 DEFB121 IRS4 LARP1 PADI4 GON7 SRC ZBTB43 CASKIN1 ZNF84 OR10C1 AFF2 RGS16 MRPL49 BMP3 ZNF672 UCN RLN1 SLC30A2 KRTAP1-5 SARDH TRAPPC12 KCNH4 PVRIG SCTR LIG3 TMEM35A ECE1 EMX2 MT1X WIZ KATNBL1 SPAG9

Column: 41419_2023_5788_MOESM3_ESM.txt--Unnamed_402
Caption: on five independent GBM expression datasets for all the human TFs [33] (Supplementary Table **S2**)  Supplementary Table S2
Genes (297): COL11A1 RNF149 RPRD1A ENAH H3C1 WAS SLC43A1 KPNA1 GMPS FGFBP1 CORO6 RCVRN CXCL17 ABCC8 HSPE1 MGAT3 PDIA2 LARP4B AMDHD2 L2HGDH MAPK1 HAL PCLAF RMND5A MINDY3 SPRN ETV1 IFNA2 NR2E3 UBXN6 GID8 CYP4A11 UQCRC1 IFI16 LARP4 POLL SERPINA4 FAT2 KLHL11 EFNB3 PKIA MAPK15 TRIM31 ADD1 RET CMKLR1 TAL1 TNNT3 HGF TMEM225 ARHGDIG KCTD16 CACNG4 ITGA8 STK16 FTCD PUM3 OR51B5 WRN DYRK1B DMPK RCOR1 LCOR TCTN1 BOP1 GRIN1 THBD RIOK3 EXOG LRP5 MAP3K9 CIMIP4 ZNF300 DEPDC5 SLC22A8 SERTAD2 SEMG1 CASKIN1 PLTP SSR1 THAP10 MUSK CABP4 SHISAL2A AKAP4 ADAM23 KRT71 ZP2 SALL3 ZMYM6 KCNA2 C1orf210 TMEFF1 RGR GNPAT PRSS2 OR10J1 MYOZ3 SEC14L3 FRS2 H4C7 SLC22A6 SMARCA5 ZNF267 MTHFR ASPG C17orf75 RGL2 S100A11 DOCK7 ACTL10 USP44 MROH2A TCF21 SNX32 CHD4 IPO7 HCFC1R1 FSD1 APOC4 SFTPB PRDM12 PRR14 PURA PRSS33 OTUD7B MOB1A ALKBH3 LDLR FPGT AKAP17A RLBP1 CYP26B1 SLC39A7 DEFA4 PDLIM7 MFSD1 EPHX1 MUC4 NUP62 CTSG ASTN1 SSMEM1 HAUS5 MTMR9 BMP10 RARB PDE4D DAZL IL16 HLF ZNF180 CYP2W1 ZNF771 HIC2 HS1BP3 SKAP2 OSTF1 CCBE1 SNRNP70 SLC4A1 TYW2 LHFPL2 B3GAT3 USP38 SLC7A8 ZNF207 SGF29 CIROZ RABGAP1L NFRKB RAD54L FERMT1 C4orf17 ADAMTSL5 MASP2 FAM184B LRRC40 ITPKB PDS5A TMEM161A IL2RA FAM53A GAD1 LDLRAD4 TTLL10 SHANK1 SPPL2A THOC2 NUTM1 CCNB3 MBD1 PLXNA3 CCNB2 DESI2 DHTKD1 PIEZO1 CEP250 NOAZFP NFU1 CHI3L1 CCDC13 SPINK2 TAF6L CD300LB SCP2 LDB3 KISS1 PRDM2 ELOVL4 ATOH8 ENTPD3 SYT5 RHOT2 FHIP1A PRPF6 MYO10 TNFRSF1A RASAL1 NGEF CACNA1F C11orf42 ALPG CHRNG UBXN1 SLC16A14 N4BP2L2 NPC1L1 SNRK RHOD HNRNPU XPNPEP1 RPGRIP1 CERS6 GNRHR PTGS1 NYX TASOR SERPINA1 POLR1B GID4 SNRNP40 DOCK11 ATP10A NOVA2 NRF1 MOAP1 CILP PXMP4 SP140L AVPI1 GDA RRP15 IL23A ABHD11 CDKL3 ACSL3 HNRNPF LENEP PLEKHH3 DEPDC7 SLC45A4 RIMS2 ASL CDH16 GSTT4 SYNGAP1 KLHL1 YTHDF3 RPRD2 BTF3 HOXB1 GCKR TNFRSF13B RAPGEFL1 COL7A1 PALB2 OGFOD2 RAB14 AVPR1A COL6A2 SMTNL1 SEMA3F AARSD1 MYL2 PFDN4 MAP2K2 SERPINB4 MED27 SPINK4 EIF4A2 DOT1L GAB1 CCR3 NPC2 CYP2A6 SORBS1

Column: 41419_2023_5788_MOESM3_ESM.txt--Unnamed_403
Caption: on five independent GBM expression datasets for all the human TFs [33] (Supplementary Table **S2**)  Supplementary Table S2
Genes (287): BSND MAN2C1 CYP1A1 PIGL LIMK2 MYL11 NADK ZNF711 FUBP1 PDZD2 IL2RB TSTD2 PYGO1 ZNF347 SON OR1C1 P3H1 LRFN4 VEGFD GARIN4 SFXN3 GNA14 GNAI3 OTOF ST6GALNAC4 HHEX ZNF670 SALL4 PARD6B HOXA11 LARP4B RIN3 TSPO2 KLHL42 CXCR6 PRSS2 TYRP1 EPS8 MAN1C1 DLGAP5 JADE1 PPP1R1A DCAF7 TAS2R1 ICAM5 CYP4F8 ELAPOR1 NRIP3 CCKBR DAOA EXOSC7 HOXB8 ITGA2B SMOX CDON GLYATL1 DEFA5 ZNF471 SLC28A3 ANKRD13B MYDGF ZC4H2 STEAP3 PSKH2 LCOR ZFTRAF1 NPBWR1 MUS81 EIF1 TUBB3 MEX3B PPME1 NIPBL SLC35D1 IGFALS PCDHB6 SLC4A5 KLK8 CSNK1G3 DIABLO UBASH3B TNFSF11 ENAH ZFP2 NKAIN1 LIMD2 PRDX6 TNS3 PPP6R2 VNN2 SHISAL2A PRR23E DDX52 RGS19 SYCP1 SPRR1A GRK6 GSX1 INTS5 H2BC15 TBKBP1 SLC8A1 VSIG2 GPR50 KANSL3 ABCC1 RIBC2 ZKSCAN8 RIPK4 KLK1 CDSN ZCCHC13 NPHP1 SLC5A8 TUBB6 SRPK1 SERPINB4 OR2S2 BLZF1 TAF7 ATP2C2 PCDH9 B3GALT2 EPHA5 FPGT KAZALD1 PHF6 TRPM1 ATP11B SPEF1 CORO2A NT5M GSTA1 MRE11 MYH14 TLDC2 IFNA8 H1-4 SGTA ARIH1 CDC27 MAPT ABL2 NCR1 CALU ADIG ITGAV TNP1 APCS PPP4R3B DRD2 MAT1A TPSG1 ATG7 CLEC1B STAT1 ATP5F1C SCN11A FAM222A HMGA1 TUB ACTL7B TSLP AKAP1 LAMA1 MGAT5 CD14 CD302 CFAP74 EFCAB7 SMAD6 ARHGAP23 ACACA KRT76 P2RY2 TEX38 FNDC3B ADISSP ATAD3A KCNA3 TTLL10 ZNF107 GDA TRIO HAUS6 DIAPH1 SHH ATP5MJ COMP ADAMTS15 NDUFB8 EOGT UBE2M ZNF706 SAV1 FGFR4 C6orf62 C1GALT1C1 SCN10A DENND4A HNF4A RAD9A IL13 ERMP1 ZUP1 GLP1R SLC22A6 ANXA9 AP5Z1 VCX2 NAAA KIF22 CYP3A43 PKP1 RHAG TFF2 TEX10 GGCT MELK TMED8 GHRHR KY RUSF1 ZCCHC4 SERPIND1 AFG2B ASS1 INPP5A YWHAH IRF5 CLDN18 ADH6 RPL15 OVOL2 FGG PPIP5K2 MTAP PPP1R9A ZNF200 POLRMT CBY2 DAGLB HES7 TRHR TNNI1 PTHLH ANKRD23 ENTPD1 CDH22 IL26 NAT8 DGKI MUC5AC ODAPH GPATCH8 MC1R PSMC3 TUBGCP4 P2RX2 INS SPPL2A MAX NUTM1 SMPD2 IGF2R TBC1D22A NGEF NUMA1 NTN1 TRPV2 PUF60 NPAS2 ZNF607 TNS4 R3HDM4 GPR6 SYNE4 TMEM40 GJC2 TOX IER2 TUG1 SLC17A2 WDR97 PLEKHG5 IL11 GATA2

Column: 41419_2023_5788_MOESM3_ESM.txt--Unnamed_404
Caption: on five independent GBM expression datasets for all the human TFs [33] (Supplementary Table **S2**)  Supplementary Table S2
Genes (287): RTBDN ARID5A CSHL1 WWP1 NECTIN4 SLC48A1 YIPF2 POLR1F DCUN1D4 AIPL1 NFATC4 PTBP1 RAB30 TBK1 CRELD1 NAT1 CCL17 STAT3 TRIM48 IFNG SPTBN4 HCFC2 KRT81 COX6B2 AGTR2 ATP9B TNFSF8 OXT ANKH SFTPB MCM8 TNFRSF10D SLA2 PAK5 SORCS2 CALHM4 SNX15 BMPR2 PRKCA RLBP1 ING1 NCKAP1L FARSB SLC25A47 TMT1A CEND1 SLC6A13 ZNF135 MBD3L1 GALNT17 STAT2 FOXG1 MINDY3 DSCAM DPEP2 ACRV1 FGF1 PSMD4 MDGA1 OR8D1 TMPRSS2 TNP2 CHD5 ZNF32 TRAM1 SUPV3L1 RPS14 TRABD NEUROG2 HOXB9 GABRR2 SRC RPA3 PRPF38A TCP11L1 ATG2A MCF2 GLA CEBPD GART STMP1 PCLO C11orf86 MGARP SDC1 ST8SIA2 DUS2 CDHR5 LILRB2 CARD14 NOL4 TBX10 ITGA2B TPO BCL3 SCGB3A1 SUV39H2 PNO1 TENM2 PDPR ACAA2 GATA1 SLC61A1 HTR6 CNST SH2D1A MC3R ZNF117 OMP ATP5F1C ADAMTS17 RBBP9 CDK5R2 CYP2A6 SKI SMARCA4 MYL7 VRTN USP33 MICAL3 TKFC GTSF1L ASCL1 NXPH2 ARVCF PPP2R2A KCNQ3 KLK4 ADAM9 FBP2 ZNF460 TTC39A SLC25A53 PTER PORCN REC8 YIPF6 SIT1 MED17 DRD3 CDC6 SYNE4 FCGR1A ILF3 STKLD1 MAPKAPK5 MAP3K13 RFXANK GGT1 WIZ YLPM1 INSL3 RREB1 HLA-E FEZF2 DIRAS3 IKZF1 ZC3H12B PAWR S100A14 EVL ACVRL1 CYP3A43 NUP93 COPG2 OR1J2 SH2D4A APPL1 YBX1 PAK6 MROH7 CSNK2A1 IGSF22 RCVRN GP9 GNAI2 SPIRE2 NDRG2 XPNPEP2 RP2 RNF212 H1-7 C1orf162 RHD REN SPTAN1 HOXB1 LAMC1 TSLIG2 DENND1C SF3B1 TRIR ATP2C1 RPL22 PDIA4 ACAA1 ACTL7A NR0B2 GNB3 KIAA0408 TXNDC9 TNPO2 SAMD14 CADM3 SZT2 SUMF1 CYP20A1 CDH1 FTSJ1 MSN KIF20A TSPAN4 VIP PCBP2 MRGBP ZNF821 SCN2B ING2 GALR3 RAPGEF1 SDHB MSR1 RAB26 MAGEE1 CRYGA GPR137C CD79B DOK4 OR7C2 RASAL1 RPAIN PIWIL1 MED9 ZFYVE9 MYO7B CD163 WDR46 FTCD ACKR5 GCNT4 YIF1B PSME2 PYY LEMD3 UBOX5 FNDC7 SMN1 CCR6 TRIM46 GSTA3 HSPB9 CPLANE2 PPP1R10 CXCR2 FAABTP TRIM27 NDUFB9 EMC2 RAI1 URI1 DCX ADAM7 CD53 MMP25 ARL4C LCE2B SBNO2 PRL FBXW11 NRAP ATP2B3 NUDT7 OPRL1 VANGL2 APOM YARS1 SPRR1B KLK14 DUS4L TSPYL4 HELZ AVPR1A CALML3 TMC4 KCNAB2 ZNF112 RAB11FIP5

Column: 41419_2023_5788_MOESM3_ESM.txt--Unnamed_405
Caption: on five independent GBM expression datasets for all the human TFs [33] (Supplementary Table **S2**)  Supplementary Table S2
Genes (286): EIF4EBP2 KHDRBS2 ASB16 NABP2 OVOL2 PPM1H NARS2 ZNF771 BOK BRD3 LGR5 ESPL1 CD44 SPRR4 FUOM SPPL2A MSH2 AHCYL2 CCDC177 JRK SLC13A2 PLXND1 PIK3R1 TNK1 MASP2 CSTF2T IVL CHAC1 PDE6G SLURP1 SMC4 RRP12 SP140L ACKR5 TBC1D22A NKX3-1 PAWR CCT8L2 ASB14 GDNF ZSWIM9 GPR87 TM2D3 DOCK4 CYLC1 CACNA1H RBCK1 WDR47 BBLN IGFL2 SINHCAF HFE CCL23 ZNF512 DHH TGM6 SEC14L3 LDLR XAB2 PRKCI NLGN2 H2AC4 UBE2D1 NEDD9 PLEKHA5 STXBP2 C2orf72 SIGLEC7 HSD17B10 MYO19 TRIM29 RHO SH3GL2 MYL4 CYP3A5 TANGO2 TMBIM6 MIP ARR3 HSP90B1 CYP11B1 MED14 NLGN4X RIPK4 NPRL2 ALDOB SLC49A3 VIPR1 POLG MED15 PDS5A ALOX12B IFI30 AMHR2 MAFF TNNI3 ADAMTS1 SP2 SLC16A4 KRT17 BCL2 RBM23 SMG7 BBS7 STK10 ITGA2B ZNF443 ACE CRIPT TAPBPL TAF5 TRIP12 TIAM2 CDC42EP4 ZNF74 GATA4 B4GALNT3 TRIR CHRM4 IFNL1 DAZAP2 TTN SMIM3 DMRTB1 TIMCC TALDO1 ZNF571 MAP2K7 CPSF6 STRIP1 GFRA3 CDK12 HMGA1 BSND PFN2 PECAM1 SLF2 PTGR3 MISP MYL11 ACVR2A FRY PRDM11 PI4KA OSBPL7 KIF12 KIZ TAF6L GNPTAB LPCAT3 SCN1B ATP2A2 SORBS1 PRPSAP2 ESRP1 RECQL SGCG SPACA4 KLK15 CDC20 FCN1 INSRR ARFGAP3 ADD3 ATG5 HOXB9 CAV1 AVPI1 ARHGEF26 PDE6A ARHGAP32 PHF10 TNFAIP1 P2RX1 MYT1 CPZ CDH11 FERD3L TTI2 CALD1 AVPR2 TTC3 OXER1 TCIM ZNF30 NCF2 TPRG1 CDKL5 DEXI SMPD1 CUL4A DLL1 TEDC1 VGLL1 ZNF229 PYDC1 NEK7 SPTB TM4SF5 PTGER1 RCN1 B4GALNT1 ASCL1 IDH1 UPF1 CYP2A6 COPA WWP2 ETHE1 SLC66A3 MEIOB CD79A PDCD6 E2F4 DOCK5 SYNDIG1L RPS6KB2 RGS16 NHERF2 CYP2B6 H1-7 LRRC4B CTSG NR1H4 PPP1R3F HPX GRM7 MED26 B3GNT4 KCNJ3 ZNF701 CCDC62 MICAL2 NAT2 CYB5A DRD4 TAF1D DTX3 DGUOK CD101 PTGDR2 PSORS1C2 DEFB121 USHBP1 BPIFB4 RTN1 SRRM2 INHBA IL10 CYP2W1 CNIH4 ADAM10 CLASRP RIN3 POMK HLA-DMA NPAS1 PRM3 MYOZ2 SPTLC2 CELA2B LRFN2 SLC7A5 KANSL2 KRT13 HYI CETP ZBTB18 OR8D2 CCL19 DNM2 CNGB1 MAPK1IP1L ANGPT4 FEM1B CTBP2 CASKIN1 ANK1 TACR1 RNASE3 KCNAB3 LRRC7 LNX2 GATA1 MYCT1 SYNGAP1

Column: 41419_2023_5788_MOESM3_ESM.txt--Unnamed_406
Caption: on five independent GBM expression datasets for all the human TFs [33] (Supplementary Table **S2**)  Supplementary Table S2
Genes (282): VAMP3 MAPRE2 SLC28A3 ZFP36L1 NR1H2 MAP4K4 FMR1 STMN3 CYP4A22 GRIN1 BCLAF1 PSMD4 ATF7IP2 ACTN4 SLC17A7 DOK1 FBXO27 PRSS22 CTPS2 ARID2 CRCT1 CBFA2T2 ZIC4 CSRP3 KRT17 ZC4H2 CSF3 TADA2A CDIN1 FASTKD2 KCTD17 ZEB1 ALDH3B1 PGBD1 LDLR VSNL1 GTF2E1 ALDH1A2 KLHL1 NONO RAB3IL1 RAP2C ATP11C TRIM37 TPD52L3 GSR ZNF326 HECA CLXN SNX17 CYP3A43 UNC79 ENAH CD79B DYNLT2 FLT3LG DNMT3L MLN LIF KNG1 HRC TERF2 SELE SCRN1 SLC22A6 SRSF10 HRH3 TNP1 ZNF608 CHRM4 RCOR2 MLANA SH3GL3 CBLL2 RBBP9 CBX5 OSBPL8 ATOH1 HRAS PROZ PTPN7 TWF1 CACNA2D4 ACAP2 ATAD3A ARFGEF3 KLK5 UBXN8 BRWD3 TRIB2 DNAH3 MAPK1 LPIN3 BCAT1 SPACA3 TRIM48 DCTPP1 FGB B4GALNT3 TMEM175 GNG3 DNASE2 PDE6G MYOZ1 NR0B1 ATP6AP2 OXER1 ELL SMAD9 GCKR OPTC ZNF614 PI4K2B SPDEF PPP2R2C INSM2 PDZD4 GPR173 PAGR1 SPG21 TRMT1L ARHGAP23 DHX29 DPH3 B3GNT7 RNF113A TNNT3 ATP2B2 KCND3 FAM53B ARHGEF10 GHRH GGT1 YTHDC1 PCDHGA10 PARP16 GPX2 ADAM20 POLM ALPI GINS4 SLC25A47 KIF14 YBX3 GAL3ST3 GRIP2 XPO7 FBXO11 CASQ2 EPHA1 IL10RA EPM2AIP1 VASH2 P2RX2 CYP4F12 POU5F1B SLC22A1 ZNF541 STK17A AVPR1A PAICS MGAT3 APOC3 SPATA16 KCNJ8 CYB561D2 SIRPB1 SIT1 WNT1 DDX54 SZT2 SLC30A8 TEAD4 RGS14 R3HDM4 METTL8 FGF18 HBEGF PDE4A MAGEA10 ARRB1 TMEM273 MSL2 DLEC1 ZNF711 PAAF1 XCR1 SLC16A1 RAP1GAP HOXC5 ADCK5 TMED7 HSD17B1 IKZF3 CD74 TIMCC FAM171A2 FGF6 FOXP3 MYL9 VCX2 MYL11 MSC LHPP DRG1 ADRA1A HLA-DPA1 NANOS3 ZNF76 NR1I2 PARM1 RTCA RCVRN CHI3L1 AMACR MAP2K2 CDC5L MERTK TECTB TCN2 CUL9 DNASE1 CELA2A ADORA3 URB2 SMARCA1 SIPA1L1 CRIP2 GRINA DEFB1 KCNN1 YME1L1 KCNA2 ALMS1 SIRT4 FUT7 TFF2 CRNKL1 PIWIL2 KRT6B CCNA2 CDC25C PSME1 HGS TBP CARNS1 RNF122 PRB3 NCKAP1L RPIA KEL AQP4 APPBP2 SS18 MYH4 CST7 NCR2 COL27A1 RPL18 NFKB2 WNT6 IRGC DAW1 TBC1D13 CHRNA2 ERI3 RSPH6A IDUA CACNG5 ROCK2 FBXO38 AAK1 DMC1 MYOD1 ATG2A SLC8B1 ALX1 PRLH INHBE PGLYRP4 CEACAM1 HHATL

Column: 41419_2023_5788_MOESM3_ESM.txt--Unnamed_407
Caption: on five independent GBM expression datasets for all the human TFs [33] (Supplementary Table **S2**)  Supplementary Table S2
Genes (273): REG1B GSDMB HNRNPDL EHBP1 FANCI GBX2 SLC26A1 NUFIP2 HMGA1 FAM135B DLEC1 RANBP1 C6orf15 SERPINB13 NADSYN1 SGCD WDR20 COPS9 RPL27A RFX1 SNCB VPREB3 KCNH1 SORBS3 NTRK1 KIF17 SAPCD2 FGF6 CTRC INS TRIR NCOR2 TRHDE SPATA2 NUDT18 ZFX IL15 RUNX2 CCNA2 PDE4C EVPL TLE2 CNPY4 ATP1B2 TMOD3 PPARGC1A NTSR1 CNGB3 LIMD1 ADRA1A DNAJC4 PLEKHH3 MYH10 SMOC1 GJA10 LMAN1L NF2 PTGER3 SOX2 DDX25 DELE1 PYY VIL1 TGFBI MYOM2 SLBP TRO FBXL15 SDR39U1 RELA SERPING1 VIM SLC22A11 TNR TNFRSF18 TMEM123 MYH7 NSD2 CACNG8 BUD13 CASP10 RNASEH2B KLF15 DNAAF2 LIN9 SMARCA4 OR10A3 CD58 TNFSF12 STAM RORC ZNF430 FAM219A IVL UQCRC2 NCBP2 C4orf17 IL17A DSC1 DBH PBX1 CCNB1 PRKCZ MYOM1 NUBPL CREB3L1 LILRB3 ING2 TBX1 NPR3 TGDS TEC ASRGL1 DNTT C8orf76 ISG20L2 KREMEN2 KPNA6 FUT2 CYP4F8 NR2E1 HTR3C ABCB9 PDIA5 SLC5A2 CACNA1I MAP7D3 RAB27B URI1 SPRTN MBD3L1 SLC12A5 PLOD1 LUC7L2 TRERF1 CDK15 HIC2 CSF1 MLXIPL PPEF2 MYOZ1 CYP2A6 TMEM252 YIPF5 ATP2B3 KRT14 NFATC2IP CAMK1G CPA2 HECTD1 RHBG HLA-DPB1 C1orf56 KCTD15 NR1I2 CYP2D6 PCSK9 TRPV6 DENND2B PCIF1 MMP14 PHACTR2 KCNQ3 GHSR RHBDL1 ZNF195 ADAM28 RAE1 L2HGDH RBMXL2 XKR8 HS6ST3 LZTR1 PDE1B HCN3 PVR STXBP3 P2RX6 NCR3 FLI1 IVD GHRHR MLN WNT10B FASN RAB40C DDR1 TRAPPC13 FHIP1A HRH3 KHK CST6 FAAH2 PEF1 CRYBB1 PRTG TFF2 UBE3A SMPD1 ARSL PRLH HPX LTO1 LCMT2 SGCA PUM2 SMCP PRR35 AMIGO2 FIGLA SLC17A1 PRAF2 PCDHA9 MTMR10 FBXO10 SNX7 ATOSB KCNB2 ABCG8 TPSG1 RUSC2 TESK1 PHF20 NDST2 TNNI3 COTL1 ADGRE1 MGAT5 ARMC8 GLP1R TMEM132D CSDE1 ECE1 COL4A6 CLOCK RAB11B ASCL1 ABRAXAS2 P2RX1 CXCR3 KRT40 DSE LYRM1 GPS1 SFMBT1 FBP1 ITGB1 ITPRIP PPP3CB NNMT RUNX1 PADI4 SFRP5 CSNK1G1 UCN3 UPB1 PLK5 KEAP1 TRIM8 KIF2C CNN3 UTP25 IGFBP2 ASPSCR1 LAMTOR3 B4GALNT3 U2SURP KLKB1 CRAMP1 RC3H2 TNFRSF12A VDR FLT3

Column: 41419_2023_5788_MOESM3_ESM.txt--Unnamed_408
Caption: on five independent GBM expression datasets for all the human TFs [33] (Supplementary Table **S2**)  Supplementary Table S2
Genes (288): C2CD4C VPS4A WNT4 MRPS31 ATP10A CFAP68 C2CD4B LY6D TRIM51 FARP2 G0S2 DHODH PBRM1 GABRB2 DUSP12 TMEM59 PCBP3 INSL3 MFAP3 SLC5A10 SLC28A1 GM2A B4GALNT3 HMX1 RPL6 SH3GL3 ETS1 CREB3L1 GRIN2D BNIPL FHIP1A NEDD9 CYP2A13 CFAP58 ARFGEF2 GKAP1 TOP3B GPR27 TIAM1 DNAJC12 ATG9A KRT6B NPTXR CTSB MYOZ3 KCNJ5 GIPR SLC15A1 MAPK8IP3 FNBP4 RPIA GPR20 KLHL7 SMC3 ZUP1 RILP MMP11 GALR2 PPY RPS6KA6 HHATL CNRIP1 PPP1R37 SOX2 GIMAP5 WASF1 SLC6A7 ESRP2 ZNF30 GFRA2 MZF1 BLTP1 TADA2A HDAC1 CA5A MTCL3 MEF2C ZNF445 ORAI2 ZNF318 NCOA1 REN NPBWR2 SYT13 PKD2 ADGRF3 INSL5 GDAP1L1 APOBR PBX2 SLC16A8 ZNF839 RBSN PCYT2 VASN PADI3 HCCS MIS12 CMTM1 PDZD4 YWHAE MBD3 DUSP5 NAGA RNASE3 CDC25B FUT7 BOK IL6R FAM76A C2orf72 METAP1 KLK8 ATP2B3 NADK SLCO1A2 TMUB2 MOGAT3 ZER1 POLR1B F10 PLEKHO2 SKP2 ACSF3 TMC6 GNAO1 SLC22A8 STYK1 CTSG MEGF9 SMPD2 TNFAIP2 DOK1 RIPK1 SLC17A4 PPP3CC PFKFB1 NRF1 P2RX2 TSC2 PTBP3 NASP REV3L RNF144A FAF2 HS3ST3B1 TEF NR6A1 RPUSD4 TMPRSS12 RXFP3 SETD2 HOXD3 CCNG2 GADD45B HBE1 NUP58 MMP25 C11orf21 ADAM17 TNR TNK2 CARD9 PLIN4 FGF6 CD63 TAF5L RGS14 IL15RA IQCB1 HPN MMADHC GARNL3 WDFY1 RAPGEF5 SMC4 OR2F2 BAG6 MASP2 H2AZ2 BMP8A SERPINB1 ZNF189 P2RY6 DHX40 NXPH1 PGC PZP TXNDC17 POLN CKM ZNF507 PRODH2 GPX1 PTH2R IL38 TGM4 OR8B8 COX19 LRRC58 EID3 PLPBP C2orf42 MOB4 FADD KRT36 MAPK3 CYRIB YBX2 C1RL SETDB1 CRCP SHC1 MGP CD28 KCNS1 TSPO PAG1 SALL4 TNPO2 HEPH GIP PRPH2 AMER3 SETD5 IKBKG CCL24 THPO SCTR TMX1 EPHA1 TRIM15 NUTM1 MPPE1 MPO MYO9A GSTA3 TP73 DRD5 ATF6B STK17A SNTB1 AP5S1 CCN5 SERINC3 PSORS1C2 THUMPD2 APIP HCRTR2 TANC1 NIPAL2 FOXA2 SPSB4 CENPT CXXC4 NOG CXCR3 FNDC8 ANKMY1 AGRP PCDH9 QTRT1 LTV1 TSN SLC1A6 SLC5A2 OPRL1 RNF111 SYT12 GALK2 IL19 TMEM87A SHD SLC27A1 FGFR4 TMCO4 CALCA NDST3 SULF2 GNRHR NTAN1 NACC1 MUC5AC SS18L1 HLA-DQA1 DLG4 NXF3 GPR15LG

Column: 41419_2023_5788_MOESM3_ESM.txt--Unnamed_409
Caption: on five independent GBM expression datasets for all the human TFs [33] (Supplementary Table **S2**)  Supplementary Table S2
Genes (279): ZCCHC10 FGFR3 PLEKHA1 TRMT1 RBM12B GPBAR1 LRBA VCF1 IFT25 CBFA2T2 GLIPR1L1 SP3 RPL18 WNT3 DTD1 PRKCI SLC5A5 SLC9A2 SLC38A6 HLA-DQB1 BBLN CYB561 ENHO EPSTI1 ACSM1 RRM1 C20orf204 INTS6 TUG1 RNF6 NPR3 DYNC1LI2 NACA CACNG6 ZNF623 YME1L1 EMC7 ICE1 POFUT2 ZNF24 KRT17 TSPYL1 AMDHD2 ARF1 P2RX5 CAMKK1 DHX16 ITGA2B CITED2 FSD1 HAS1 IL36A PIAS1 EIF1 INO80B NYX NYAP1 KCNS2 ZNF669 SLC26A2 FAM20B LIFR RBPMS PRSS33 CYRIB KIF1B SHLD2 EPN1 ABTB1 ACSL1 DIP2A FBP2 IL13RA1 CNPY3 NAT8 CELA2B FAAH2 ISG20 MOCS3 PRR3 OAT RNF126 CHD9 NECAP1 CCDC17 CRHR1 PIP5K1A MOS SIRPD ABCC12 ROCK2 ADRA1A CHKA SEC22B SOD3 PLA2G12B SLC4A1AP FXYD2 PCDH20 OR7C1 UBE2D1 MYT1 AGTR2 TP53TG5 OR7C2 RET RAD51D RHOQ PPP1R2C MAGEA11 EDA SOCS6 DLG5 IDI2 ZNF34 TNS1 NENF COL12A1 CLRN1 TMEM176B CHRNA2 SLC18A1 DQX1 SNIP1 SEC22A AKTIP GJA5 ZDHHC22 NREP ARRB1 CUEDC2 CHPF2 KRT81 NRTN PGK2 FABP6 FOSB ZER1 C22orf15 SLC39A5 COPA RPGRIP1 GLTPD2 GPC2 TRA SSR1 FUT6 ZFYVE21 TNP1 CRH PLEKHA4 KRT36 STX4 DHRS3 CHMP6 MED4 IRAK3 AP3B1 B3GNT6 LBX1 GINS1 LILRB1 ZNF473 HAUS1 PTGDR TMED8 KCNK13 SOS2 WFDC12 KRT83 DIP2B ELAVL1 CBL TICRR NPM2 TP63 ZNF467 CACNA1B HSD17B2 NUP160 NWD2 KRT7 ESR1 BRF1 PDGFRL TMUB1 LHB SPRR1A KIZ SLC12A5 PDZD4 DUSP21 KCNMB2 EDN2 VWA8 PHYHIP ARL14 SELENOH TSSK2 ARAP1 HNRNPDL CRABP1 S100A5 ENTPD5 HAT1 PPP4R3B AMHR2 SLC2A4 CSF2 MTDH VAMP8 CDC37 CABP1 NCKAP1L C3orf18 FPGT TIMCC NSD2 FASTKD1 PPP1R26 PPP3R2 RHO KRT6B CNGB1 PLP2 SIPA1 HPD PIGY DAB1 HSD11B2 WDR27 NOX1 ANGEL1 AGER PDHX PSPC1 CARMIL3 NIPAL2 LRP10 MMP26 PSMD12 CDK5R2 MMS19 RPS3A PTN MFAP3L CEMP1 PARP2 ARHGEF28 TCP11L1 KSR1 HAPLN2 KCNN1 CRHR2 APOBEC3G IMPACT TIMP1 AFF4 CACNG1 PADI4 CILP P2RX2 VPS4A CA7 IL24 PQBP1 BCL7A IL36RN CHRM2 EDC4 RUNX2 FXYD3 ALDH7A1 NONO IGFALS NVL HBZ ARHGEF5 NUP37
